Paper: PMC9889386
Source: Rummagene, which extracts columns of genes from supplementary tables. Genes are given as human symbols even where the study used another organism, and not in the table's order.

Column: 41467_2023_35869_MOESM3_ESM.xlsx-Supplementary_Data_4-Unnamed_1
Caption: species into three types of social organization: solitary (n = 497), pair-living (n = **1**)  Supplementary Data 1-17
Genes (1102): TOR1A SLC25A39 SLC25A25 RBP2 DIO1 PACSIN1 RBM26 DHX33 COL5A3 WDPCP CD74 STRIP1 CBLC ANOS1 ADGRB3 STAMBP SPAG8 C8orf76 NABP2 CEP350 FREM2 SEMA6A NECTIN2 MAGI2 UTP23 PPP1R26 CNOT6 SLC4A1 SWAP70 TMEM87A PHPT1 NWD2 GTF2I NRF1 ZNF516 AKAIN1 ATRX GJA4 STMN3 CFAP418 ARHGEF19 SF3A2 EPC1 IFT140 IDS AZIN2 ZC2HC1A PKDREJ MANBAL CHCHD2 ASGR1 TIPRL PPOX FBXW9 SFXN2 CARM1 SULT2A1 DNAI4 ART3 NAT1 SLC6A19 IFITM5 ZNF740 RPS16 ABCD1 PHF8 VLDLR SNX21 ANGPTL7 GARIN5A MEGF8 CFAP74 QDPR LAMA3 TACSTD2 PDHA1 ARPC5L NXT2 PARD6B ARHGEF12 WRNIP1 NUP205 RAB11FIP1 RSBN1L IFIT3 INHA PWP1 CRYM TPT1 ALG13 PKMYT1 MPND PCDH12 DPY19L4 PLCG1 BMP4 USP30 BHLHE40 PHKA2 RPS20 MTM1 TICAM1 FOXO1 BATF2 SBK1 TBCC MROH8 GCC2 ACTR3B NEDD9 RETSAT TRERF1 DIAPH1 GPR143 ACOD1 CCNJL LMO4 STEAP2 SLC4A9 NCDN SHC3 MAZ ST3GAL1 ANXA6 NAT8 STAU1 CSTF2 HS3ST1 C6orf163 ZFR ITGB1 MED31 PCYT1B ACYP2 POGK SH3RF1 CD72 TSPAN13 SGTA MKRN1 SEMA4A DOP1B UQCRB DNAJC19 MIB2 TECTA CDKN1A C1orf216 ZNF777 MYC NIBAN1 SEC13 ZNF207 PTGFRN RNF208 TMEM243 EDEM1 THRB DDX27 TNK2 HMGCL IFIT5 PUS3 KMT2C MRTFA FRMD8 PLA2G2C LRFN5 NISCH PRKCSH PTGIS TIMM8B MED6 KCNC4 ZCWPW2 CORO1B POGZ ABHD5 ITGB7 METTL8 SNAI2 SLC39A3 PRRC1 GALC CREBBP CCDC146 IRGC RRAS2 PDSS1 HEBP1 PTGES2 LPGAT1 POLA1 MATN4 CD82 PLXND1 XPOT CPNE5 FAM76A WNK3 RGS5 GHR ZRANB1 PPP1R16B DEGS1 POP4 OSBP TRIM23 HES6 RNF114 MAGED1 WWC3 ANKRD39 CYTH1 POLQ NAA35 LPIN1 SLC28A1 XRCC6 EFNB2 CCR7 CAPRIN2 ANKRD22 STON1-GTF2A1L RPS8 NFIC TENM1 NEMP2 ADAMTS10 MAD2L1BP DHX58 VSIG2 SHQ1 MOCS2 AGA ATP1A2 RINT1 TMEM17 TNR STX4 ASB4 FOCAD USP22 NUP188 XPNPEP3 C1QBP JAG1 RAB5C PNMA2 TMEM147 FAM161B F13B CAMK2G SPHK2 GOT2 SPRTN VEGFC PLEKHJ1 TTPAL RCN3 FSIP1 GPX3 ADRB2 NUP88 TBL2 CLBA1 TMEM198 DCTN3 TRPS1 TIMM17A SLC48A1 SLC41A1 AGPS MDGA2 PCMTD1 RLIG1 DOK6 HIVEP3 MAPK12 ZCCHC2 POFUT1 WNT2B USP14 SOX4 PDE8B TINAG UBR5 RAD51AP1 TREM2 TRAF3IP3 CYP26A1 ADCY10 NHSL3 SLC38A2 TMEM106B SEC62 SSPN SELENBP1 TOMM34 NYX NAGK BAMBI AP2A1 PLP1 TMCO6 WFDC2 PEX11G TEX14 SH3RF3 KIF5A MMD IQSEC2 ACP1 TSPAN9 EMC2 CIZ1 WDR24 DOK4 SLC25A45 ENTPD2 ADH4 TBCB ITCH IDNK NDC1 SLC14A1 YTHDF1 KANSL2 RELCH RNF216 GPI HYCC2 SLC6A12 MBTPS2 G2E3 MAPRE1 SNX11 ATP2A2 HMGCLL1 AKIRIN2 DMXL2 DYRK1A TNIP3 ZNF449 AAK1 USP21 GPIHBP1 FUZ HGFAC CACYBP ECM1 PRKACB AKIRIN1 FLNA PTPRF DLGAP3 NDUFB9 ATP1B1 TSPYL1 SUPT5H ZSWIM7 ITM2A BIN3 TMEM237 LRMDA GRHL2 SMC5 SLC6A9 CGN ANKIB1 CHI3L1 TAB2 HABP2 XPA GAL3ST1 PRKD3 MAP3K7CL METTL24 BRINP1 SPART MRPL27 PTS PRPS2 TNNT1 P2RX4 ALDOA CACNA1A POMT2 POLD1 EXOC2 SNTA1 NRG1 ACADSB ZNF414 TBX3 MYBPH GDAP1L1 SLC26A2 BATF3 GPR161 LIG4 HOXB2 RAB15 CCDC39 SLC4A8 GOLPH3L BATF PRICKLE3 BTBD8 SCYL2 USP45 PLK4 CYB561D1 MCU DRC3 FAM120A NOP58 MSH3 PLEKHG3 UBLCP1 TREM1 HSD17B1 ARMCX5-GPRASP2 BCAS3 APP IL9R SLC46A1 LEMD3 C3AR1 TMEM219 POLG2 FHL1 RASGRP1 IKZF5 F9 RND2 TFCP2 CCDC80 FRMD3 NUGGC WRAP73 CLCN6 SLA PSMD10 KALRN COP1 SIGLEC10 CDC27 CREBRF SETD9 APOC3 CCDC85A SULF1 PACRGL KCP C17orf75 C9orf40 NXN AKR7A2 MMD2 MIA2 BRD4 DBNL ARMCX4 KIF1B CCN4 CAPRIN1 TACC3 LCP1 PNPLA8 COL6A2 TRAPPC3 ATP1B3 KCNN3 NADK2 YJU2 PSMB6 CLDN4 SV2C OPRD1 PRSS8 NOPCHAP1 MOSPD1 FNIP2 ATG9A MSL1 CYP51A1 CHAC2 DIXDC1 MRPL9 ABCB1 MIMS2 GUK1 TSPAN14 FAM177A1 PABIR1 MID1IP1 GPM6B SUGP2 DHCR24 SDHC PEAR1 FKBP14 B4GAT1 NQO2 UTP18 EPHA2 UQCRC1 MMP14 SLC12A4 HEMK2 AFF2 CCNB3 EIF4A2 STK38L RIOK2 PARS2 NTAQ1 ZC3H3 RHOBTB2 HCK LARS1 DMTF1 SPATA6L VPS54 PEX12 CHAC1 EPHA7 SPG11 ATP11C MAN2A2 HBD YOD1 ALDH9A1 COXFA4 CLTC IGLON5 DRAM2 SAP18 PRKD2 SNAPIN GABPB1 SLC1A6 LIMCH1 DENND2B GLO1 MAP3K9 LAMA1 RNF122 DIO2 DNAJA1 GPN2 PRIM2 TMEM200C MPP7 C9orf72 MECOM KCNQ1 SOD1 TTC19 MYL6B MAP3K21 IGSF3 DMPK DCUN1D3 C1QC ICA1 POFUT4 TTI1 GRB7 RGS8 EBI3 RXRG XPO5 UPF1 COX7A1 CCDC157 HEBP2 SYT3 CSNK1D IL18 CD36 ARID4B RMDN2 DOCK1 EFHD2 TSGA10 PRCC SLC22A8 LMBRD2 MRPL4 TTYH2 RWDD2B LMTK3 A4GALT STOX2 SLC38A1 EVI5L LRRFIP2 CEMIP2 NHLRC1 HACE1 ZNF316 USE1 PGM1 WNT11 BNIP3L TOX2 PLEKHA6 SLC16A9 EPS15L1 HSPBP1 QRSL1 IL20RB ROR1 EMP3 ESCO1 TSTD3P PTGES3L-AARSD1 SORCS3 SNCG DOCK6 SERPINA11 IPMK PAIP2B PRDX2 PLXNA3 PILRA GOLGA7 CNKSR1 CLINT1 REV3L CLIP3 FAM184A CCNA1 PELI2 DCK LMBR1L UPRT PREP USP9X SACK1F VWA5A AMPD3 ASTN2 RTN4IP1 ABHD17C ANP32B MRPL18 CELSR2 SLC2A13 RXFP1 PMEPA1 ACOX3 C19orf53 EPN3 SGCA CCDC90B ISCA1 F13A1 UBE3C CYP4B1 CALB1 MSL2 EIF1 SLC34A1 SLC17A1 MTF2 ALDH1L2 NRIP2 RHOF LAMB3 SORT1 NCAPD2 LRRC42 DGAT2 PLA2G15 LRRC23 SPAST BRCA1 CLIP4 ANXA4 PRDM15 RMI1 URI1 EDN1 SLC29A2 EGLN1 EIF4B PCGF1 WDFY1 CD81 C19orf44 MYLIP TIMM29 PDCL MCL1 CAPN1 CKS2 DNA2 GTF2B ZNF593 WAS IL17RB RGS22 FYN GABRA2 VBP1 PCSK1N WAC BLNK CCDC9B CCDC9 NME7 ZFC3H1 NANS MSI1 RNLS GNMT PPP2R2B TMEM255A WIPF1 MED24 UPF3B SDS CCT5 OSR1 CACNA1H FBXO15 CNTN1 MOCS1 ERBB2 CLK1 PLXNB2 PTGR2 POMGNT2 MTMR12 VAT1 LIG1 HACD2 CCL21 VPS8 SLC47A1 PPP3CB CDC73 PGRMC1 ISG20L2 STAM MNT DDX56 GJB2 TLR3 SH3BGRL3 ZKSCAN1 PTPRN ZNF567 CCDC152 CTTNBP2NL DVL2 MPHOSPH10 CDH20 SLC30A9 TIRAP AP3B2 NUB1 NOB1 ATP5F1E GLRB LAMC3 VCF1 HRH1 KIAA1328 STAB1 SHKBP1 CHMP4B TRPM2 PDIA4 PFDN2 OCA2 KATNAL2 SLF1 AHNAK LRRC59 RORC APMAP SCYL1 BCL10 MCEE SCAF4 PCDH1 UGT8 CEP19 LARP7 G6PC3 MAP3K4 NNT ROCK2 DNAAF4 GALM LAMC1 SLC30A10 SPOCD1 ACKR4 CLIC2 MDH1 AKT1 RUFY2 METTL25B TSC22D2 TMTC4 MBTD1 DLAT DOT1L SH3GL2 CASP4 GIMAP6 YARS1 HMGCS2 HIVEP2 PRR22 PHLDB1 TMEM106C SH3GL1 WHRN ARHGEF5 SAFB2 DUSP11 MCOLN3 SNX14 ZWILCH RPS19 C3orf38 SFRP1 MCF2 EIF4EBP2 DPF2 PRX HYI AUH ZNF831 DUS3L XIAP RAD51 PRSS12 TMEM63B CYSRT1 CACNG6 ELL3 DENND3 ORC1 FOXN3 LTAP1 MICU3 NUF2 PHF10 FAM32A GMPR ANKRD52 EPHB2 IFFO1 CBFA2T2 TAL1 ADRA1D HTR1B RNF40 RNMT HECTD1 NPHS1 LTBP1 PLEKHO1 EMC3 ADAMTS7 OAZ1 LUC7L3 SETDB1 SNX30 DYDC2 SYT6 RPP40 FAM180A CAD ATP9A LIN52 SDHAF3 ANKMY1 MTRES1 TMEM161A ASXL2 WRAP53 LYPD1 C12orf57 MIGA2 SIRT7 ANKRD28 RCHY1 RPL11 MPC1 BPNT2 GPR65 BRF2 APOL6 FKBP5 ZNF580 RNPEPL1 TLN1 E2F5 ANGPT2 C1QTNF6 MTRR DNPEP EXOC3L2 APBA3 COL6A1 ERI2 CUL1 TMEM61 NT5E CRIM1 USHBP1 EEF1AKMT3 SCMH1 TPGS1 MME PEX6 MOB3C MTERF3 PLPP2 POP1 ITGB4 RAMAC RBFA NHLRC2 CNOT1 PBK MGST1 AFAP1 RAB40B RAPGEFL1 RPL30 AJAP1 GFER SYPL2 QPCTL PEX14 PTPN6 EXOSC9 PEDS1-UBE2V1 FAM13C IL17RE ZFP36 ZNF687 ICMT APTX DNAJC25 ZNRF2 CLSPN MCUB CCNO PITPNA CHD6 TAF4B EIF2D MRS2 PWWP3B ZNFX1 COPS3 GABRA1 MYL12A SLC39A12 SAE1 MRC2 BICDL1 TRAF1 GPHRB GALK2 EXOSC7 SMIM24 RFFL CIB2 MED7 ZMIZ1 EFCAB11 SERPINB6 OTOA USP36 RSAD2 NFRKB CCM2L NLGN4Y FEM1A LYPLA2 MSH2 CRAT WFIKKN1 SMIM10L1 STMN2 APOL3 SLC24A2 IL11RA ATXN1 LYPD3 PPHLN1 FKBP11 CNTNAP1 DTX1 PCK1 NR2F1 PRPF3 ARHGEF7 PDAP1 CNTLN PITHD1 MORC4 SEMA4G HAPLN4 GPR84 RELT CREG1 CEP68 PGLYRP1 BTG1 FSTL4 SFSWAP CHRDL1 DNTTIP2 CCNB1 PBLD GBGT1 KLHDC3 SRM PIGC CWF19L1 SNTG1 MGP KANK4 ADAMTS3 PLEKHA3 ENTREP2 PDIA6 SCO2 SUDS3 RALB CA2 EEF1AKMT4 EXOC3L1 VPS36 RNPS1 NKAPD1 CEBPZ LSM6 ELOF1 CERS2 GRHL1 LRP8 EIF2AK2 TYROBP CPS1 MRPL15 HBA1 RNFT2 LOX SFXN5 EVA1B CPQ HINT3 STYXL1 PGD CARNMT1 EEF1AKMT1 PPP5C ARGLU1 TM9SF2 RARRES2 CDK12 GFOD2 ABCC10 TTC39A WDR31 RPL13A FCGR1A SYT7 KLF2 MBIP IRF1 STARD13 B3GLCT RNASEH2A MLX DNTTIP1 MYRF C1orf94 PSAT1 SPNS2 VKORC1L1 EIF4EBP1 UPF2 SMIM10L2B DCX PRRT1B CCDC27 HECW1 CYFIP2

Column: 41467_2023_35869_MOESM3_ESM.xlsx-Supplementary_Data_4-Unnamed_2
Caption: species into three types of social organization: solitary (n = 497), pair-living (n = **1**)  Supplementary Data 1-17
Genes (1227): EIF4EBP1 G2E3 LCP1 ZNF740 LRFN5 MSH3 GPX3 HMGCL AGPS NEURL4 PACRGL SLC14A1 MIMS2 NOP9 TOMM34 SLC25A25 RHOF LYPD3 TNNT3 CDC73 KIF5A ASGR1 PTS PGM1 VPS8 CCDC80 MIA2 CEP19 CELSR2 CHMP4B EVI5L ANKIB1 CCDC27 SNAI2 LPGAT1 PRX SLC6A12 ZFP36 UPRT RMDN2 LIN52 MCUB APMAP SH3GL1 PDSS1 TRIM23 VPS53 HMGCS2 IFT140 TM9SF2 TAB2 LARP7 IDS CCM2L BTBD8 FNIP2 DUSP16 RBFA PHF10 GBGT1 MOCS1 EFCAB11 SUDS3 EMP3 XPO5 DCTN3 RWDD2B TMEM106C FAM161B CRIM1 CNOT1 VPS54 PUS3 USP21 AKT1 LTAP1 CTIF C1QC LAMC3 TINAG POGK MEGF8 SLA RPP40 IFFO1 MCRIP1 KCNN3 BCL10 HINT3 SEC13 HSPBP1 SGTA KCP GPHRB GLO1 EFNB2 ZMIZ1 C9orf40 STMN2 ACOX3 ZWILCH COPS3 CD74 TTC19 KALRN RNF208 MICU3 SBK1 NDC1 SNX14 DNAJC8 LGALS7 SLC38A1 ZCWPW2 PRSS8 MAGED1 LTBP1 USP30 DBNL COX7A1 ICMT STOX2 PLK4 CREBBP GABRA2 NUGGC LYPD1 NRF1 FKBP11 YJU2 GLRB ASTN2 MRTFA XPOT CACYBP ATP9A RBP5 KLF2 BCL2L14 TMEM63B EMC2 CEP68 STON1-GTF2A1L TMTC4 NOB1 BRF2 ERI2 ZNF316 ARHGEF12 SH3RF1 PDIA6 SNCG NUB1 CCDC9 TIMM29 FOCAD PGD SLC29A2 SLC6A9 TACC3 PSMB8 MATR3 SMIM24 TREM2 DPF2 MBIP CD82 USE1 C1QTNF6 FLNA MED24 LMO4 CCNJL REV3L ICA1 TNNT1 MAPRE1 SIGLEC10 PMEPA1 NYX BTG1 ARMCX4 PRPF3 NWD2 PRRC1 C3AR1 ERBB2 PARS2 POLA1 SLC30A10 ACTR3B CRYM ISG20L2 SNX30 ZC3H3 SLC39A3 VWA5A USP22 IQSEC2 TBCB TBX3 MAP3K7CL NUF2 PGRMC1 CAPRIN2 EPS15L1 TMEM255A HCK TSGA10 EDN1 ATXN1 DNTTIP1 RNF114 GABRA1 LRTM2 ALDOA ITGB7 SKA1 ARHGEF19 ELP5 MED18 NTAQ1 HECTD1 GALK2 DUSP11 PPP3CB PRIM2 AHNAK TMEM106B SMIM10L2B DPY19L4 SLC2A13 DYRK1B HMGCLL1 CYP51A1 ARID4B CGN G6PC3 TACSTD2 ANGPT2 IL17RB SLC4A1 PRPS2 PLEKHA6 MRPL45 DCK DMPK OCA2 IGLON5 RGS8 ISCA1 HYDIN C1QBP EXOC3L2 COL6A2 EXOSC7 ENTREP2 RNMT FAM32A TSEN34 VCF1 APOC3 GPN2 ATP1B3 UNC79 FOXN3 PRKD3 CCNA1 SH3RF3 FITM1 HRH1 STAU1 WNT2B RNF40 PABIR1 KANK4 CEBPZ ARHGEF5 HIVEP2 MMP28 RTN4IP1 CCDC152 C9orf72 CD72 SV2C VEGFC NHLRC2 SLC46A1 SRM SLC28A1 ZNF516 PCGF1 UBR7 ANXA6 CFAP74 TLN1 RAD51AP1 GGT1 PPP1R3B NT5E CPQ STKLD1 NXT2 B3GLCT GTF2B NDUFB9 ARHGEF7 GFOD2 IPMK CERS2 FBXW9 NLGN4Y CYB561D1 KLHDC3 TSTD3P ZC2HC1A MYRF TYROBP HSD17B1 TIRAP MRPL4 TPGS1 STX4 TNR SLC5A11 BATF AKAIN1 ARGLU1 MNT RXFP1 CCT5 IRGC RSBN1L PARD6B DOCK6 GCGR ANGPTL7 CLSPN MRC2 DOT1L IFIT5 TMEM161A RNPS1 MCOLN3 ZFC3H1 ATP1A2 QPCTL DRC3 MOB3C SH3GL2 CCDC157 SPAG8 PLA2G15 SNTG1 SPOCD1 CTDNEP1 POMGNT2 PHLDB1 RAMAC PITHD1 SLC16A9 EVA1B PRRT1B RSAD2 CHCHD2 ANKMY1 ACOD1 HAPLN4 MED6 FHL1 IL18 LLGL1 PRDM15 PTP4A3 MYC MPC1 STMN3 CTTN C17orf75 IBTK SLC24A2 CIZ1 ZFR BPNT2 CNOT6 MOCS2 ZNF414 RFFL SNX21 SGCA ARMCX5-GPRASP2 NCAPD2 SULF1 ESCO1 SYT3 CWF19L1 SHQ1 TFCP2 CCN4 ZNFX1 EXOC2 NKAPD1 ANP32B SMC5 APBA3 MROH8 KLF13 DRAM2 GPI SETD9 KCNQ1 ZNF580 MECOM STRIP1 AKIRIN1 KIF1B CDKN1A MAP3K21 USP36 RINT1 TIMM8B AKIRIN2 SAP18 NSMCE3 APTX LARS1 ATRX NIBAN1 TENM1 SEMA4A DNAJA1 PGLYRP1 DCAF15 ABHD5 MAP3K4 GARIN5A FAM120A MAP4K1 PELI2 ROR1 PRICKLE3 DDX51 VLDLR NRIP2 PKMYT1 CREG1 CHD6 POP4 ACADSB SLC41A1 HECW1 ATG9A STYXL1 TBL2 TOR1A MLX ENTPD2 MYLIP WRAP73 CARM1 CA2 PRKACB MME KIF15 ARHGAP17 MGST1 GTF2I LMBRD2 PTGES2 CYP4B1 PDCL TRAF3IP3 CLIP4 TICAM1 PTPRF BRINP1 HGFAC GJB2 RAB15 SLC34A1 DNAI4 SPICE1 DUS3L COP1 GPR65 CLIC2 GPM6B MRPL9 PHPT1 POLR1H DTX1 SHKBP1 ROCK2 MORC4 POMT2 ACP1 PBLD SLC1A6 NUP188 RCHY1 PHKA2 SPHK2 CKS2 SF3A2 WWC3 EGLN1 CCDC9B CNTLN UPF2 ART3 FAM177A1 CCNB1 LRMDA TTYH2 FAM13C TMEM61 CHAC2 C1R PRR22 MANBAL DGAT2 STAM ZNF831 PTGR2 PLP1 AMPD3 BATF2 TRERF1 IGSF3 RLIG1 UBLCP1 SFRP1 CORO1B SAE1 ST3GAL1 USP45 DNPEP PDHA1 SLC25A39 PALM3 CYFIP2 FBL SLC38A2 PCYT1B APOL3 PDAP1 ANKRD39 BLNK DMTF1 LAMB3 NME7 LEMD3 STRA6 NFRKB SUGP2 MRS2 HPS5 CBLC XRCC6 SLC2A6 NOP58 LIG4 SPRTN SDHC GPIHBP1 SLC48A1 TRPS1 EPN3 TRPM2 CCNO ORC1 GRB7 ADH4 POLQ SH3BGRL3 DENND2B FAM76A GRHL2 PCSK1N MMP11 GABPB1 DNAJC19 ATP1B1 DNAJC18 CCDC85A WFIKKN1 PLXND1 DENND3 TMEM200C KCTD11 THRB VKORC1L1 SNX11 NFIC ZNRF2 CLDN7 PDE8B RCN3 TLR3 TAF4B TMEM198 CHRDL1 RAD51 UPF3B TTI1 YARS1 ZSWIM7 HOXB2 FKBP5 IL27RA MISP3 NUP205 CASP8AP2 ZNF687 ZNF35 PLA2G2C PSMC4 RXRG IL20RB LYPLA2 USHBP1 GAL3ST1 CLINT1 WRNIP1 SEC62 XIAP DIO2 ASB4 CSTF2 AFAP1 TSPAN14 AP3B2 SNTA1 PRKD2 ABCC10 SPATA6L GFER GOLGA7 CEMIP2 SIRT7 ADGRB3 TMCO6 HIVEP3 PTGES3L-AARSD1 SFXN5 DLGAP3 CCNB3 NISCH SLC12A4 HBD CYP2D7 CYTH1 MIB2 MRPL18 PRCC CAPRIN1 IL9R HS3ST1 RMI1 GPR161 WAS RRAS2 MBTPS2 KIAA1328 TMEM87A CACNA1C MCU METTL25B AZIN2 MYL12A WHRN PPP5C ZKSCAN1 LRP8 APOL6 ASXL2 C1orf94 SLC39A12 RASGRP1 MKRN1 ARHGEF26 MDH1 BHLHE40 RPS16 SYT6 MYBPH SCYL2 LMBR1L NR2F1 QDPR DLAT LSP1 SOX4 ITGB1 PCMTD1 ITM2A MCF2 STAMBP PILRA DIO1 CBFA2T2 ADAMTS10 HES6 PNPLA8 WDR31 ADCY10 WRAP53 COXFA4 EEF1AKMT1 GOLPH3L PPP1R26 EMC3 LRRC42 CASP4 PPHLN1 SETDB1 DNAAF4 VPS36 CPS1 STARD13 GPR143 BDH1 ACTN4 SFXN2 WFDC2 SACK1F DMXL2 DUS4L TNIP3 MDN1 PPP1R16B DHX33 ITCH WNK3 GIMAP6 SLC4A8 CCDC146 MDGA2 MCTS1 SOD1 PCK2 CYSRT1 HEBP1 PPP2R2B CCDC90B FCGR1A C3orf38 PTGIS GJA4 CUL1 PEX12 MTM1 AAK1 OAZ1 NECTIN2 GPS2 BICDL1 IL11RA SPART TTC39A E2F5 HYI PLPP2 ZNF777 IFITM5 CAMK2G FUZ FKBP14 TECTA BCAS3 MTRR FSTL4 MMP14 HACE1 GHR PLXNA3 HYCC2 SMIM10L1 COL5A3 NLGN2 INHA SLF1 ASF1B GDAP1L1 URI1 PSMB6 KCNC4 DNA2 GMPR NUP88 CDK12 SERPINB6 RAB5C PCDH12 NCDN RPL11 BORCS8-MEF2B QRSL1 POFUT4 NAA35 SHC3 DIXDC1 SYT7 CAD CLTC RHOBTB2 CLBA1 RPS19 DYRK1A C12orf57 RAPGEFL1 MAGI2 BAMBI SLC30A9 TTPAL DOK4 MPHOSPH10 CDC27 KMT2C JAG1 LMTK3 MMD2 TRAPPC3 AUH EDEM1 SCYL1 POLD1 ARPC5L ZNF567 RARRES2 EEF1AKMT3 DCUN1D3 WIPF1 LAMC1 ADRA1D MBTD1 F13A1 SYPL2 PRSS12 PPOX ANKRD52 VAT1 NDUFA6 LY6G5B PEX11G CC2D1A ADGRL1 NDE1 CYP26A1 ELOF1 HSF1 MGP EIF4B CCL21 TREM1 GCNT2 WDR24 RPS8 DHRS4 NAGK PACSIN1 B4GAT1 DOCK1 ABCB1 IRF1 DOP1B DDX56 MAZ SORT1 FRMD3 SPAST PLEKHO1 WNT11 MAML1 HABP2 PBK EMC9 NNT NHLRC1 SEMA4G SLC25A45 CACNA1A TSC22D2 TMEM17 MSL1 CFAP418 STEAP2 PLEKHJ1 DYDC2 ACKR4 OSBP SDS TPT1 HTR1B FAM180A PEX5 PRKCSH DHCR24 NABP2 RELCH NAT8 BMP4 AGA FYN FBXO15 COL6A1 KATNAL2 TOX2 PNMA2 ECM1 MAN2A2 FAM184A VPS28 MPND EIF2D WDFY1 CDH20 CCR7 CACNA1H LAMA1 LAMA3 ZNF449 UPF1 C19orf44 PLCL2 TNRC6A EPC1 AJAP1 SLC4A9 DVL2 PTPMT1 C1orf216 TMEM243 POGZ UBL7 YOD1 RAB40B ANXA4 RNASEH2A PLSCR3 NRG1 EEF1AKMT4 EPHA7 WDPCP ACYP2 ANKS4B CHRNB1 FOXO1 NHSL3 ZNF207 EIF2AK2 SLC47A1 CEP350 SAFB2 HLA-DQB1 PFDN2 PAIP2B DCX USP9X SSPN PDIA4 UTP18 ANKRD28 KANSL2 RGS5 CALB1 TGM1 ATP5F1E RELT RUFY2 MTMR12 DNAJC25 MAD2L1BP CNTN1 TAL1 BRCA1 EPHA2 PEDS1-UBE2V1 NANS DEGS1 MED7 PREP SDHAF3 SMURF1 RPL30 YBX2 MID1IP1 PKDREJ DIAPH1 RNF122 TOP3A FEM1A ADAMTS3 MMD SLC6A19 CLDN4 ANOS1 ZNF593 F13B IGSF6 ATP2A2 NEDD9 ABCD1 CARNMT1 TEX14 OTOA UQCRC1 RAB11FIP1 SFSWAP ANKRD22 RIPK3 ID3 MPP7 PLEKHG3 IKZF5 C1GALT1C1 AKR7A2 TNK2 LPIN1 CSNK1D GALC HEMK2 CD36 BATF3 SLC17A1 XPA SCAF4 PCDH1 ATG16L1 VSIG2 ITGB4 GALM SERPINA11 IFIT3 DDX27 SUPT5H CLK1 DOK6 XPNPEP3 EBI3 EIF4EBP2 APP LUC7L3 PTPN6 CAPN1 FSIP1 UBR5 MIGA2 UTP23 MSH2 AGBL2 CHI3L1 GOT2 RPL13A LOX TSPAN9 MSI1 PEAR1 POFUT1 BRD4 GNMT SELENBP1 SULT2A1 POP1 SORCS3 SLC26A2 LDHA EXOC3L1 CALB2 ATP11C AP2A1 CLIP3 FREM2 CNTNAP1 STK38L BNIP3L ECSCR RND2 ADRB2 WAC VBP1 C19orf53 GALNT9 MTF2 RALB SWAP70 A4GALT LIMCH1 CIDEB MTRES1 RORC PLXNB2 AFF2 SNAPIN CCL3L1 TIMM17A EXOSC9 LIG1 LRRC23 PSMD10 ALDH1L2 UGT8 GCC2 NADK2 MRPL27 PCK1 NXN NOPCHAP1 TIPRL SEMA7A PLCG1 ALDH9A1 STAB1 MTERF3 FRMD8 PWWP3B MRNIP PSAT1 HACD2 TSPAN13 P2RX4 USP14 ALG13 ABHD17C CRAT MRPL15 EIF4A2 PTPRN SLC6A3 RBM26 IL17RE ADAMTS7 RIOK2 CTTNBP2NL HYOU1 HEBP2 CREBRF GRHL1 NAALAD2 ZCCHC2 BFAR TMEM237 RNPEPL1 NAT1 SEMA6A MOSPD1 CIB2 GUK1 MCEE SQSTM1 RPS20 CHAC1 STING1 METTL24 METTL8 YTHDF1 MAP3K9 LTB4R TMEM147 SCMH1 LRRFIP2 CLSTN3 OPRD1 ELL3 MSL2 RNF216 EFHD2 CPNE5 CLCN6 F9 DGKD CACNG6 NPHS1 C8orf76 SCO2 SPG11 MATN4 SLC22A8 FAM20C PEX6 PTGFRN TSPYL1 TBCC CENATAC CYP11A1 OSR1 PITPNA DHX58 PWP1 C6orf163 EPHB2 EIF1 MED31 CD81 PEX14 NQO2 PHF8 NEMP2 SPNS2 PIGC BIN3 UQCRB MAPK12 LRRC59 RETSAT UBE3C LSM6 CCDC39 IDNK GPR84 DNTTIP2 CNKSR1 RBP2 PCMTD2 RNLS HBA1 RNFT2 MCL1 POLG2 TMEM219 TRAF1 ZRANB1 PRDX2 MYL6B RGS22 ADAMTS2 PLEKHA3

Column: 41467_2023_35869_MOESM3_ESM.xlsx-Supplementary_Data_5-Unnamed_1
Caption: species into three types of social organization: solitary (n = 497), pair-living (n = **1**)  Supplementary Data 1-17
Genes (260): THNSL1 MCM3AP CXXC5 AGPAT3 EMG1 SAMD9L SLX1B PRPF19 SYN1 CD3G LSS RAB8A CCR5 ZFP36 BLOC1S4 TFAP4 SEMA4F ADRA1A LSM1 CCDC17 RNPC3 B3GALT5 SAPCD2 AVPR2 ANKRD11 BEND3 CHD7 PUS3 ARID1B INSR PCSK7 VMA21 TBL1XR1 FLAD1 GPD1 AP3S1 ITGB2 TMEM109 GNE MYOZ1 COMMD6 DFFA RRP1 TMEM88 CNOT8 VWA5A NDUFV3 CA8 SERTAD2 PCYT1A CCDC121 UNC93A VNN1 C19orf47 ERICH5 ABR MRPS23 XRCC6 PTGIR TRIM72 KCNK3 WDR4 CD163 FAM174B SNX18 UNC93B1 PRELID2 WIPF2 SPON2 ALDH16A1 COL24A1 ATP6V0D1 MYL3 PLXDC1 IRX3 JAML ACE SMYD3 XAF1 LMNA SOBP BCL6B CYGB BRMS1L PTH1R CHCHD6 CCDC12 MAP7 ZNRF1 CHTOP SHCBP1 GPATCH4 DRC7 CYP4A22 DIAPH2 GPR88 EPHX2 RICTOR NR2F6 WWOX CRTC2 RRP1B ADAR RPL15 TMEM11 CILK1 ARHGAP35 TPPP3 UBE2Q1 MTCL2 ABCG1 NACC1 TNFRSF13C TRAPPC10 SCPEP1 MAN1B1 KCNK6 RPLP2 UBE2J2 ABCF3 MCL1 CCDC107 MIMS1 PIERCE1 TOR3A SOX12 CPSF4 INTS7 BAP1 SLC26A7 ANO10 ETFA CFAP65 OSBP THAP5 NLRX1 SLC6A19 LAMP1 ST6GALNAC6 FAM131B PIP5K1C SLX9 S100A1 RGS12 PNPLA2 MED8 MS4A6A SYDE2 HOPX KATNA1 RXRA MORN4 LAMA2 GPHN ITGA2 VAV2 G6PD PSMC2 PCYT2 RPRM NFKBID PDE9A COX7A1 CES5A LRRC75A LRRC56 PDE4A ATOX1 EMC10 FTCD PRR15 LPXN ZER1 IER5 BRMS1 IER2 PWWP3A SHC1 BSDC1 SPTBN4 FNDC5 SLC37A1 CCDC117 LMTK1 CDIN1 PLPP7 ZDHHC12 KBTBD8 C2orf76 C1QC GINS1 UROC1 ZNF318 CD300LF ACER3 PRSS36 CSTB CHD9 SOWAHB ZBTB7B LRRC71 BICD2 RHOG KLHDC8B NPHS1 BTC NRXN2 NEK8 TONSL YIF1A CAVIN1 TSHZ3 LRWD1 GPSM1 TMEM250 FCN2 NME9 MPZL3 U2AF1 VWF AMFR SLCO2A1 NAGS PDXK PKNOX1 CFAP157 RSPH1 SPEN PDE7B ANKRD46 RUSC1 ATP2A2 MTM1 LRRC3 COA3 IRAK1 PRMT2 PGLYRP2 CCDC28B PRDM1 DIPK2A DIP2A POLR3C SOSTDC1 PPP1R16A SHKBP1 PCNT IQCC STAP2 PMF1 TLCD1 CHRNB2 RGS22 SIK3 TBX2 CELF5 CFAP410 GATD3 TRIM3 TMEM234

Column: 41467_2023_35869_MOESM3_ESM.xlsx-Supplementary_Data_5-Unnamed_2
Caption: species into three types of social organization: solitary (n = 497), pair-living (n = **1**)  Supplementary Data 1-17
Genes (262): C19orf47 TPPP3 BSDC1 LRWD1 ITGB2 CILK1 ABCG1 ST6GALNAC6 B3GALT5 SLCO2A1 PPP1R16A KCNK6 RPL15 DIPK2A CAVIN1 KBTBD8 AVPR2 BRMS1L PUS3 PCNT S100A1 FCN2 UBE2Q1 CHTOP ZNF318 WWOX TMEM88 BEND3 SOSTDC1 PRMT2 IER5 CCDC17 PWWP3A AGPAT3 SLC6A19 TRAPPC10 VAV2 RICTOR RUSC1 CCDC117 PRSS36 COA3 PRR15 C1QC TRIM72 CSTB TBX2 MPZL3 VNN1 KATNA1 ZBTB7B LSS ACE NAGS HPS5 NRXN2 NEK8 TBL1XR1 SOX12 CES5A UBE2J2 CCDC12 SPTBN4 PIERCE1 TRIM3 EMG1 NLRX1 RNPC3 BTC INTS7 ZDHHC12 AMFR MED8 CHCHD6 PTGIR PKNOX1 DRC7 MAN1B1 STAP2 UNC93A OSBP RPRM COMMD6 ATP2A2 NFKBID CFAP410 ADRA1A PDE4A RPLP2 ANKRD11 CA8 MIMS1 ACER3 CRTC2 COL24A1 CHD7 RRP1B EPHX2 ABCF3 PLXDC1 TMEM109 MCM3AP PDE7B MS4A6A TOR3A CDIN1 ANO10 CCDC28B GPSM1 SLC26A7 POLR3C GPHN MRPS23 CYP4A22 ZNRF1 DFFA UNC93B1 KLHDC8B UBL7 PCYT1A PGLYRP2 LMNA NME9 GPD1 VWF XAF1 PCSK7 ATP6V0D1 LMTK1 SOBP NR2F6 CYGB PRPF19 G6PD SAPCD2 THAP5 IRAK1 THNSL1 RGS12 SAMD9L GNE TMEM250 PIP5K1C JAML CHRNB2 TSHZ3 DIP2A SMYD3 PLPP7 LSM1 CD163 SLX9 ITGA2 BCL6B TMEM234 C2orf76 RHOG BICD2 CHD9 LRRC71 GPR88 LPXN LAMA2 CFAP65 FLAD1 MORN4 CFAP157 CD3G SLX1B IRX3 SPON2 WIPF2 MTM1 NPHS1 ARID1B DIAPH2 KCNK3 YIF1A CCDC121 ATOX1 PCYT2 NDUFV3 GATD3 ADAR UROC1 SHCBP1 SYDE2 VWA5A ABR SERTAD2 RXRA SCPEP1 PSMC2 RRP1 CD300LF RSPH1 MTCL2 PDXK PRELID2 TLCD1 AP3S1 EMC10 TMEM11 COX7A1 FTCD PTH1R IQCC U2AF1 MYOZ1 XRCC6 VMA21 PMF1 WDR4 FNDC5 MCL1 CNOT8 ALDH16A1 ETFA ZER1 RAB8A ARHGAP35 SEMA4F FAM131B BLOC1S4 LAMP1 GINS1 NACC1 CCR5 CXXC5 TNFRSF13C SOWAHB CPSF4 CELF5 HOPX SIK3 PNPLA2 TONSL LRRC56 ERICH5 SHKBP1 PDE9A ZFP36 ANKRD46 BAP1 LRRC75A TFAP4 FAM174B CCDC107 SLC37A1 SPEN SNX18 PRDM1 RGS22 MAP7 GPATCH4 LRRC3 SHC1 SYN1 INSR IER2 MYL3 BRMS1

Column: 41467_2023_35869_MOESM3_ESM.xlsx-Supplementary_Data_6-Unnamed_1
Caption: species into three types of social organization: solitary (n = 497), pair-living (n = **1**)  Supplementary Data 1-17
Genes (458): SLC17A2 MTARC1 SUSD4 XPR1 SLX1B ZNF687 LAMA2 OMG SLC6A19 PER1 SYN1 MCM3AP VMA21 WIPF2 CD3G DVL1 VWF SLC37A1 PCED1A IKZF1 CHN1 SIK3 ARFGAP1 BBS12 PLEKHA5 PRPSAP1 AMIGO1 PLA2G2C NCBP2AS2 BCL6B HSDL2 TLCD3A RGS12 SNX15 SOWAHB CPAMD8 TPPP3 ZDHHC12 IER5 TARBP2 GAREM2 ABL2 SLCO2A1 CXXC5 BTC CFAP410 TBX2 PRUNE1 CRTC2 PTPN5 EBF1 CD200R1 UXT ZER1 MYL3 DRC7 CD300LG THNSL1 NUAK2 SHCBP1 TBCA IP6K3 ZBTB34 TOR3A MAP6 CCDC27 DIP2A P2RY13 NPTX1 XAF1 KCNK3 POU2AF1 GPATCH4 SPINT2 RNPC3 RGS22 NRXN2 STX5 C11orf24 CHRNB2 PCYT2 SLX9 SHQ1 RTN4RL1 ADRA1A CCDC121 RNF6 HYCC2 TM7SF3 UNC93B1 MCL1 CHD7 TACC3 LAMP1 BRMS1 CDIN1 MS4A6A LRRC71 GATD3 NINL BEND3 VAT1L ATF7IP ABR LYPD5 RFX5 RXRA NLRX1 DGLUCY SYDE1 PDE7B GPSM1 CCDC116 IER2 DNAJC4 INTS7 MYOZ1 KATNA1 CCDC107 CCR5 KRT19 HNRNPA0 FAM151A ABCG1 UBE2Q1 TRIP11 SEMA4F FLAD1 FAM131B TRIM3 FDXR S100A1 MACIR ITGB2 MAN1B1 TFAP4 PTBP1 INSR RERG LURAP1 EMG1 PIP5K1C MED8 NCOR1 FGL2 TNFRSF13C ETFA UFD1 SHC1 COX6B1 CHCHD6 AP3S1 PMF1 VWA5A AKAP1 TMC4 ATP6V0D1 PTH1R ERICH5 B3GALT5 SYDE2 ABCF3 ERBB3 LSM1 BSDC1 IQCC DFFA ZBTB2 FTCD SLMAP SAMD9L SOSTDC1 EMC10 PPP1CC CIMIP2B CCKBR DDX59 NFIB ANKRD44 RHOG PGLYRP2 KLHDC8B SPAG4 PPP1R16A GRHL1 SPTBN4 ERAL1 RPL15 CCDC17 CCND1 NR2F6 ADAM12 HASPIN LRRC34 MPP3 OPA1 PDE10A POLR3C FNDC5 ACOX1 DIPK2A ANO10 NPHS1 TSKS SNIP1 BLOC1S4 PER2 ANKRD11 COL24A1 CNOT8 WWOX NR2C2 ZBTB7B SPON2 BRMS1L IFT27 LRRC75A PNPLA2 RHOQ CAPRIN2 PSMC2 CCDC142 ATOX1 CTDSPL2 UBQLN4 RSPH1 SOBP GPD1 MAP7 STAP2 RHOBTB2 JAML ARHGAP35 TLCD1 CES5A DERL2 EXOSC1 SRSF2 PTCH2 DDN UROC1 PDXK LRRC3 CAMK2N2 OSBP GINS1 SHKBP1 KASH5 SMYD3 KIFC2 CCDC86 C1QC VNN1 PIERCE1 GNE PRMT2 VAV2 CD163 ALDH16A1 BICD2 CCDC184 LRWD1 GPR88 AZGP1 PDE4A NAGS TMEM109 YIF1A AMFR FFAR4 TMEM11 KALRN CA8 YEATS2 R3HDM1 LPXN POLR1C ACE LMNA ZSCAN29 CRYBG1 JUN ANAPC7 GDAP2 TBC1D14 DIAPH2 MTCL2 NFKBID AGPAT3 C16orf86 IRX3 ACER3 HECA ZNF318 COA3 NDUFB4 TRIM25 CCDC12 NEK8 IRAK1 NCOA7 RPRM ADCY7 SLC26A7 FGFR4 LARP4 ANKRD46 MIMS1 SOX12 COX7A1 ICOSLG UNC93A ATP6V0C FFAR2 FCN2 PCNT PPP6R3 PHLDA1 RUSC1 TPR CD300LF ZNRF1 AVPR2 TRIM72 TMEM88 C1orf56 CCDC28B UBXN6 PRPF19 MRPS23 IPMK NPM3 NACC1 SLC29A2 CCDC117 IL6R CYP4A22 TRAPPC10 MTM1 THAP5 EFS ATP2A2 EPHX2 ARID1B DLGAP5 PHACTR3 NR1H4 LRRC56 TSHZ3 CYGB CTSZ PLPP7 TRAPPC2L TMEM250 ZFP36 TMEM37 KCNQ5 TBL1XR1 TMEM234 HOPX G6PD KBTBD8 PRDM1 SNX18 RFC4 GPHN MORN4 COMMD6 PTGIR CXCR3 TNFRSF1B PRSS36 ZNF518A RICTOR DEDD2 PUS3 PCYT1A AP2M1 DLK2 CHTOP CSTB INAVA PKNOX1 PKN3 SOAT2 PRDM6 TUFM SERTAD2 TSNARE1 C19orf47 UBE2J2 GPR158 EPHX4 PPID LSS ST6GALNAC6 WDR4 GPBP1L1 CHD9 PRELID2 NDUFV3 PTGER1 BAP1 CCDC198 FBXO34 LRRN4CL PIK3R4 SAPCD2 CFAP65 ZDHHC13 SAFB NAT1 APOA4 KCNK6 FAAP24 PCSK7 HSF2BP TUT1 ADAR CFAP157 PRR15 RRP1B TMEM132E RPLP2 LMTK1 U2AF1 SRSF4 RAB8A SPEN FAM174B PWWP3A CPSF4 ITGA2 KMT5B C2orf76 VPS13B EDARADD RRP1 CILK1 NPR2 TIMM13 CYP2R1 PLXDC1 SCPEP1 ZDHHC1 TONSL NME9 CNTNAP2 PGGT1B ADAT1 VPS26B MOSMO XRCC6 PDE9A MPZL3 CELF5 CAVIN1 ATP8B2

Column: 41467_2023_35869_MOESM3_ESM.xlsx-Supplementary_Data_6-Unnamed_2
Caption: species into three types of social organization: solitary (n = 497), pair-living (n = **1**)  Supplementary Data 1-17
Genes (467): SPINT2 DNAJC4 ZNF518A ADCY7 UXT CD300LF G6PD DFFA MAP7 SLX9 TACC3 COMMD6 NR1H4 JUN CXCR3 TMC4 BSDC1 ZDHHC12 TIMM13 U2AF1 NPHS1 PPP1R16A RAB8A NCBP2AS2 PCYT2 SUSD4 CCDC12 LRRC56 RGS12 SEMA4F PTPN5 NPR2 SHCBP1 PRSS36 EPHX4 GPHN SNX18 CLDN23 GINS1 TLCD1 CFAP410 LRRN4CL ERBB3 CAMK2N2 TNNT3 RGS22 UNC93A TM7SF3 ST6GALNAC6 ANKRD46 NPTX1 SRSF2 BICD2 KRT19 PRR15 DLGAP5 RHOG TMEM250 EMG1 SYN1 ZER1 CD163 UBXN6 PMF1 CRYBG1 CTSZ NR2F6 PIK3R4 SLC6A19 COA3 FAAP24 LSM1 ANO10 PPP1CC PCNT NCOA7 C1orf56 NLRX1 EPHX2 XRCC6 ACOX1 ATP6V0D1 FTCD FFAR2 GPATCH4 IL6R CHCHD6 IRAK1 PDE7B POU2AF1 PRUNE1 CCDC184 GDAP2 AKAP1 DEDD2 IP6K3 SHC1 XAF1 P2RY13 CYGB GPR158 IKZF1 VAT1L PUS3 MYL3 VWF PRDM6 ANAPC7 PTGIR ADAR MTCL2 ZNF318 AVPR2 OSBP KATNA1 WDR4 LRWD1 MACIR SMYD3 IFT27 ATP8B2 TLCD3A MPZL3 HNRNPA0 PRELID2 ZBTB34 RPLP2 CNTNAP2 OPA1 CD300LG SCPEP1 GAREM2 NME9 SERTAD2 CCR5 PTGER1 PRPSAP1 ATOX1 MCL1 PCYT1A BRMS1L NR2C2 AMIGO1 MOSMO CAPRIN2 ABR ATP6V0C PIP5K1C CHTOP GPD1 TMEM88 KALRN ICOSLG EMC10 RRP1B BTC TRIM72 MTARC1 FRG1 ZDHHC13 CCDC117 PTCH2 FAM174B SAMD9L SNIP1 MED8 TRIP11 EXOSC1 ERICH5 TNFRSF1B SOX12 LRRC71 PLPP7 FGL2 TBL1XR1 ZNRF1 ARFGAP1 PGLYRP2 PER1 XPR1 NFKBID AP2M1 AGPAT3 RHOQ SNX15 WIPF2 NAT1 TPR KIFC2 VMA21 BCL6B HPS5 CPSF4 TRAPPC2L LSS CA8 IQCC PPP6R3 WWOX UBE2Q1 KLHDC8B LAMA2 BRMS1 RSPH1 ZDHHC1 NCOR1 TUFM ATF7IP CD200R1 TRIM3 IER5 KASH5 NAGS VPS26B MIEF2 CYP4A22 INAVA SYDE1 SHQ1 CSTB RFC4 SLC37A1 YEATS2 PRPF19 UBL7 GPBP1L1 CCKBR DVL1 BBS12 CCDC28B C2orf76 CFAP65 PHACTR3 RXRA SLCO2A1 NFIB SAPCD2 MCM3AP KCNK6 SOBP HECA IRX3 IPMK TBX2 CTDSPL2 S100A1 CHN1 DIAPH2 RRP1 PKN3 DIPK2A CYP2R1 PSMC2 SRSF4 TUT1 TMEM11 FAM131B PIERCE1 LURAP1 PRMT2 TMEM234 TBC1D14 TSKS ADAMTS13 MAN1B1 PLEKHA5 ZDBF2 POLR1C HSDL2 PER2 SPTBN4 DGLUCY TRAPPC10 SOWAHB PDE4A KCNQ5 ANKRD11 SYDE2 GNE ACER3 NUAK2 MS4A6A POLR3C KCNK3 NDUFV3 TPPP3 RERG INTS7 RNF6 SPON2 ADRA1A PDXK ALDH16A1 FCN2 ATP2A2 MTM1 C11orf24 SAFB CCDC116 SLC26A7 GATD3 HSF2BP TMEM37 BAP1 PDE10A APOA4 TFAP4 STX5 ARID1B MPP3 UFD1 PNPLA2 MAP6 RTN4RL1 CDIN1 TARBP2 CXXC5 LRRC75A TONSL AP3S1 B3GALT5 NINL FAM151A CILK1 MORN4 DDX59 R3HDM1 THAP5 MIMS1 SLX1B TOR3A AZGP1 SPEN PTH1R KBTBD8 PWWP3A PTBP1 NPM3 SOAT2 C1QC NDUFB4 LARP4 THNSL1 MRPS23 YIF1A GRHL1 COX7A1 CRTC2 ZFP36 KMT5B CNOT8 ABCG1 DIP2A PLA2G2C FLAD1 RPRM PRDM1 CCND1 GPR88 BEND3 RNPC3 VPS13B TBCA FNDC5 ADAM12 LYPD5 HYCC2 COL24A1 ABL2 DRC7 STRA6 PPID ACE VNN1 EBF1 CCDC107 SHKBP1 BLOC1S4 RPL15 TMEM132E ERAL1 C16orf86 CCDC121 JAML CCDC27 LRRC34 CCDC17 RUSC1 TMEM109 VWA5A CD3G SLC17A2 FFAR4 TRIM25 FBXO34 TNFRSF13C CIMIP2B RHOBTB2 SLC29A2 HASPIN CFAP157 ANKRD44 PGGT1B FGFR4 DERL2 NRXN2 CES5A LMTK1 SLMAP ABCF3 UBE2J2 CHRNB2 ZNF687 INSR LPXN SOSTDC1 ITGA2 OMG DDN CCDC198 TSHZ3 RICTOR CHD7 STAP2 RFX5 PLXDC1 C19orf47 ETFA PHLDA1 SPAG4 UROC1 LAMP1 GPSM1 ARHGAP35 DLK2 CHD9 TSNARE1 ITGB2 VAV2 IER2 LMNA PCSK7 NEK8 PDE9A AMFR HOPX ZBTB7B NACC1 CPAMD8 SIK3 CCDC86 FDXR CCDC142 COX6B1 LRRC3 UNC93B1 PCED1A EDARADD PKNOX1 ZSCAN29 UBQLN4 EFS MYOZ1 ZBTB2 ADAT1 CELF5 CAVIN1

Column: 41467_2023_35869_MOESM3_ESM.xlsx-Supplementary_Data_7-Supplementary_Data_7_List_of_overlapping_genes_whose_expression_was_significantly_related_to_both_social_organization_and_longevity
Caption: species into three types of social organization: solitary (n = 497), pair-living (n = **1**)  Supplementary Data 1-17
Genes (27): SLC6A19 PLA2G2C ATP2A2 HYCC2 SHQ1 VWA5A KALRN NPHS1 ZNF687 GRHL1 C1QC SHKBP1 CCDC27 SLC29A2 ZFP36 IPMK TACC3 MCL1 RGS22 PUS3 COX7A1 NAT1 MTM1 CAPRIN2 XRCC6 RHOBTB2 OSBP

Column: 41467_2023_35869_MOESM3_ESM.xlsx-Supplementary_Data_7-Unnamed_1
Caption: species into three types of social organization: solitary (n = 497), pair-living (n = **1**)  Supplementary Data 1-17
Genes (31): PUS3 PLA2G2C XRCC6 HYCC2 NPHS1 KALRN STRA6 C1QC TNNT3 OSBP RHOBTB2 ATP2A2 VWA5A UBL7 NAT1 SHQ1 SLC29A2 SHKBP1 IPMK ZNF687 ZFP36 RGS22 HPS5 COX7A1 TACC3 GRHL1 SLC6A19 MTM1 CAPRIN2 CCDC27 MCL1
